Source: Rummagene, which extracts columns of genes from supplementary tables. Genes are given as human symbols even where the study used another organism, and not in the table's order.

Genes (5): PITX2, EPHA3, CGA, MMP13, PSMD9
Column: fonc-12-798680.nxml--Associated_genes
Caption: outcome. All in all, six genes are linked to therapy failure (p < 0.05, **Table 1**)  Genes associated with poor therapy outcome after chemotherapy (p < 0.05)MMP13EPHA3PSMD9PITX2PHLIPP1CGA

Genes (17): BCL2L11, AKT1, ITGA6, FGF2, ITGB1, EIF4EBP2, GDF7, EIF4EBP3, ITGB2, EIF4EBP1, ACVR1, BCL2, BAD, PIK3AP1, BCL2L1, BCR, PRKAA1
Column: Table_3.xlsx-Target_Genes-Target_Genes
Caption: Click here for additional data file

Genes (17): BMPR1A, MYB, CCN2, CD19, CDC37, MET, BRCA2, CASP9, PROM1, CHRD, CREB1, CDK1, CCND1, CREBBP, BAMBI, PECAM1, BRCA1
Column: Table_3.xlsx-Target_Genes-Unnamed_1
Caption: Click here for additional data file

Genes (17): MMRN1, EFNA2, E2F5, CUL1, EGF, CTSB, EFNA4, EFNB3, MICOS10-NBL1, EFNA3, EFNA5, EFNB1, EFNB2, CXCR4, E2F4, EFNA1, DCN
Column: Table_3.xlsx-Target_Genes-Unnamed_2
Caption: Click here for additional data file

Genes (17): EPHA7, EPHB3, EIF4E, EPHA6, EPHB1, NOS3, EPHB4, EPHA8, EPHA4, MAPK1, EPHA2, EIF4B, EPHB2, EGFR, EPHA1, EPHA5, EPHA3
Column: Table_3.xlsx-Target_Genes-Unnamed_3
Caption: Click here for additional data file

Genes (16): FN1, GNB3, PTK2, GNGT1, FGF7, FGF2, FGF10, FOSL1, GNB1, FASLG, GNB2, FOXO3, S100A4, FST, FGF1, FAP
Column: Table_3.xlsx-Target_Genes-Unnamed_4
Caption: Click here for additional data file

Genes (17): IKBKB, IRS1, ID1, GRK2, HBEGF, IFNG, INHBA, HEY1, GSK3A, GSK3B, IL6, IL1A, IGF1, HSP90AA1, IL1B, HGF, GRB2
Column: Table_3.xlsx-Target_Genes-Unnamed_5
Caption: Click here for additional data file

Genes (17): MMP2, MMP3, IFNB1, MMP9, MDM2, MST1, IFNA2, MMP11, MCL1, JAK1, LTBP1, STK11, MAP2K1, MMP7, MMP13, JAK3, JAK2
Column: Table_3.xlsx-Target_Genes-Unnamed_6
Caption: Click here for additional data file

Genes (17): NODAL, PDGFA, NFKB1, RICTOR, NOG, ADM, MTOR, NGF, PDGFB, RBL1, NR4A1, CDKN1A, PSMD9, MYC, CDKN2B, MMP14, RPS6KB1
Column: Table_3.xlsx-Target_Genes-Unnamed_7
Caption: Click here for additional data file

Genes (17): PIK3CA, PDGFRB, RAC1, RAF1, PDPK1, PCK2, PIK3CB, PRDX5, PPP2CA, PRKCA, PHLPP1, PKN1, PIK3CD, PITX2, PTEN, PIK3CG, PTPA
Column: Table_3.xlsx-Target_Genes-Unnamed_8
Caption: Click here for additional data file

Genes (17): RHEB, RBX1, DDIT4, RBL2, ROCK1, RPS6KA3, RPS6KA4, KRAS, RPS6, RPTOR, RPS6KA6, RXRA, RPS6KA5, RHOA, NRAS, RPS6KA2, RPS6KA1
Column: Table_3.xlsx-Target_Genes-Unnamed_9
Caption: Click here for additional data file

Genes (17): RPS6KB2, SMAD2, SH2D3C, ZFYVE9, RPS6KC1, SMAD9, SMAD4, SMAD1, SMURF1, SMAD5, SMAD7, SGK1, SMAD6, RPS6KB1, SMAD3, SKP1, CXCL12
Column: Table_3.xlsx-Target_Genes-Unnamed_10
Caption: Click here for additional data file

Genes (17): TGFB3, TNF, TGIF1, SP1, TGFA, TLR2, TGFBR2, TGFB2, TCL1A, SYK, SOS2, TGIF2, SMURF2, TLR4, TGFB1, SOS1, THBS1
Column: Table_3.xlsx-Target_Genes-Unnamed_11
Caption: Click here for additional data file

Genes (17): TTC1, NEDD8, CGA, GAPDH, ACTB, CLTC, GUSB, PGK1, TSC1, HPRT1, VEGFB, TUBB, TFDP1, TP53, ACTA2, VEGFA, TSC2
Column: Table_3.xlsx-Target_Genes-Unnamed_12
Caption: Click here for additional data file

Paper: PMC8927667
